Paper: PMC7804030
Gene lists read by software from the paper's tables and supplementary files (Rummagene). Names were converted to human gene symbols, whatever the organism studied; row order is not kept.

Column: jvms-82-1821.nxml--Unnamed_0
Caption: was amplified using RT-PCR. The primer sequences and amplification conditions used are listed in **Table 1**  Primer list used for qualitative RT-PCR and amplification conditionsAlbHGFCYP1A1CK7CD90CD44CD34β-actin
Genes (7): CD34, CD44, CYP1A1, FBF1, HGF, KRT7, THY1
